Paper: PMC4313590
Source: Rummagene, which extracts columns of genes from supplementary tables. Genes are given as human symbols even where the study used another organism, and not in the table's order.

Column: fncel-09-00028.nxml--Gene_protein
Caption: en-masse systemic response that leads to sepsis and multiple organ failure (Deutschman and Tracey, 20**1**)  Major immune genes associated with neurodegenerative diseasesTREM2TYROBPCD33TREX 1CSF1RSOD1GRNCR1HLA–DRB5
Genes (7): GRN CD33 TREM2 CR1 CSF1R SOD1 TYROBP
